Gene lists read by software from the paper's tables and supplementary files (Rummagene). Names were converted to human gene symbols, whatever the organism studied; row order is not kept.

Genes (9): CD1A, F2, F3, CD1D, F5, ATP5PF, CD1C, F8, F7
Column: 41598_2025_3790_MOESM1_ESM.pdf-1-Ref

Paper: PMC12126513
